Paper: PMC8340483
Gene lists read by software from the paper's tables and supplementary files (Rummagene). Names were converted to human gene symbols, whatever the organism studied; row order is not kept.

Column: 12864_2021_7903_MOESM10_ESM.xlsx-Additional_file_10-Table_S10_Summary_of_candidate_biomarkers_of_molt
Caption: genes of the differentially expressed miRNA, and are displayed in Fig. 8 (Additional file **10**)  Additional file 10: Table S10. Summary of candidate biomarkers of molt
Genes (17): ABL2, ACTN2, BICD1, CNTNAP1, DLGAP4, DOT1L, EBF1, EML6, HIVEP3, ITGB8, NIN, SALL1, SCN8A, SLC4A8, SRGAP2, TENM2, THBS2

Column: 12864_2021_7903_MOESM8_ESM.xlsx-Additional_file_8-Unnamed_2
Caption: only inversely expressed DEMs and DGE genes were considered in this study (Additional file **8**)  Additional file 8: Table S8 A. Overlap genes between miRNA Target genes & mRNAs (oppisite direction of expression between miRNAs and mRNAs). Table S8 B. Significant miRNA-mRNA pairs (Spearman’s Rank Correlation Analysis)
Genes (252): ABCG2, ABHD13, ACOD1, ACTR3, ALS2CL, ANAPC10, ANGPTL2, ANKRD22, AP1S3, AP3S1, ARL4A, ATG5, ATP11A, ATXN3, BCLAF3, BLMH, BLOC1S6, BNIP2, BNIP3L, BOD1, BTBD1, BTBD9, CA2, CAB39, CACUL1, CALM2, CCNJ, CCR6, CD200R1, CDC42EP3, CDC45, CENPM, CEP20, CEP44, CETN3, CFLAR, CHIC1, CHMP2B, CIAO3, CIRSR, CLEC16A, CLTA, CMC2, CNDP2, COA5, COMMD5, COMMD6, CPNE3, CSTF3, CTDP1, CTSV, CUL1, CUL2, CUL3, DCAF17, DCUN1D2, DCUN1D4, DENND6A, DERL2, DNAAF10, DNAJA4, DPY30, DYNLRB1, E2F6, EIF1AX, EIF2AK2, EIF5, EIPR1, EMB, EXOC5, EYA3, FADD, FAM174A, FAM177A1, FAS, FBXL3, FER, FRA10AC1, FRRS1, FXR1, GABARAPL1, GABARAPL2, GATAD1, GBE1, GEMIN2, GID8, GLRX5, GNG5, GNPDA2, GNS, GOLGA7, GPCPD1, GPN3, GXYLT1, H3-3B, HMBOX1, HMGN1, HTR1F, ID1, IFT20, IGF2R, IL1RAP, IMPA1, INPP5A, IRF1, IRF2, JAK2, KCNK5, KIF14, LIPA, LPAR6, LPCAT2, LPIN2, MAEA, MAGT1, MANEA, MCTS1, MDFIC, MGST1, MINDY3, MOB4, MORC4, MOSPD1, MOSPD2, MPLKIP, MRPL53, MSL3, MTM1, MTMR6, MYLIP, NFE2L2, NPL, NRBF2, NREP, NUB1, NUTF2, PAFAH1B1, PAIP2B, PARP9, PCMT1, PCMTD1, PDCD10, PDCD6, PDIA5, PEDS1, PHF5A, PIGB, PIK3IP1, PIP4P2, PIP5K1B, PLAU, PLCXD1, PLK2, PLPP1, PPP2CB, PPP3R1, PSMA3, PTBP2, PTEN, PTPN2, RAB1B, RAB8B, RAE1, RALB, RAP1B, RBM24, RCAN3, RETREG3, RFXAP, RHAG, RHOF, RNF128, RNF141, RNF4, RP9, RPRD1B, RPS12, RPS19BP1, RPS6, RPS6KA6, SAMD8, SAR1B, SEC24B, SERINC5, SERPINB2, SERPINB6, SERPINE2, SFT2D1, SH2D1B, SH3GLB1, SKP1, SLC10A7, SLC18A2, SLC25A3, SLC35F5, SLC40A1, SMCO4, SMPDL3A, SNAPC1, SNF8, SOCS1, SP3, SPNS3, SPRYD7, SS18, SSR1, STK26, STOM, STRBP, STX12, STX8, STXBP3, SUB1, SUN1, SYN3, SYTL3, TAB2, TBC1D15, TBC1D23, TCF12, TFDP1, TGDS, TGFBR1, TM9SF3, TMEM185A, TMEM50B, TMSB4X, TPD52, TRIAP1, U2AF1, UBA3, UBE2B, UBE2D1, UBE2D2, UBE2D3, UBE2I, UBE2K, UBE2N, UBE2V2, UBQLN1, USP33, USP47, UXS1, VMA21, VNN1, WBP2, WDR26, WDR33, YME1L1, ZBTB26, ZFYVE21, ZNF518B

Column: 12864_2021_7903_MOESM8_ESM.xlsx-Additional_file_8-Unnamed_5
Genes (527): AADAT, ABCA3, ABCB9, ABCG4, ABHD17C, ABHD3, ABL2, ABR, ACLY, ACTN2, ADAM22, ADAM33, ADAMTS18, ADAMTS20, ADAMTSL1, ADAMTSL2, ADCY3, ADCY6, ADGRA2, ADGRB3, ADGRD1, AFF1, AKAP6, AKNA, AKT3, ALPK3, AMER1, AMH, AMOTL2, ANKRD50, ANKRD52, ANKS1A, ANKS1B, AOX1, AP2B1, APOH, ARFGEF3, ARHGAP1, ARHGAP19, ARHGEF11, ARHGEF28, ARHGEF6, ARID1A, ARID3B, ARID5A, ARL15, ARVCF, ASB10, ASXL2, ASXL3, ATF7, ATP2B4, ATP8B3, ATXN1, ATXN1L, B4GALT6, BACH2, BAIAP2, BAZ2B, BCL11A, BCL11B, BCL9, BCOR, BCR, BEGAIN, BHLHE40, BHLHE41, BICD1, BLTP3A, BNC1, BRD2, BTG2, C1QL1, CACNA1D, CAMKMT, CAPN15, CAPN9, CASTOR1, CASZ1, CD2AP, CD99L2, CDC25A, CDCA7L, CDH11, CDH13, CDH8, CDK14, CDK6, CDKL5, CELF6, CENPE, CEP170B, CFAP44, CFDP1, CHD5, CHD7, CHMP2A, CLIC2, CNNM2, CNNM4, CNTN5, CNTNAP1, CNTNAP4, COL12A1, COL3A1, COL4A1, COL9A3, CPEB2, CRABP2, CREB3L2, CREBBP, CRTC1, CRYM, CSMD2, CSMD3, CUBN, CYTH3, DAAM1, DAGLA, DAZL, DCDC2, DDX19B, DEAF1, DHRS13, DISP3, DKK2, DLG5, DLGAP4, DMAP1, DNAL1, DOT1L, DPYSL2, DRC5, DSEL, DTWD1, DUSP5, EBF1, ECT2, ELAVL2, ELAVL4, ELK4, EML5, EML6, EP300, EPHA10, EPHA2, EPHB3, EPHX4, EPS8, ESRP2, ETV1, ETV3, ETV5, EVC2, EYA4, F13B, F3, FAM13C, FARP1, FAT4, FBN1, FBXL14, FBXO31, FBXO42, FGF10, FGF7, FGFR3, FHL2, FIGNL2, FNDC3B, FNIP2, FOXK1, FOXRED2, FRMD7, FRS3, FSTL3, FUT9, GABRA1, GAS2L3, GATA3, GFPT2, GLRB, GMEB1, GPC5, GPM6B, GPRC6A, GRB14, GREB1L, GRIA2, GRM3, GSE1, GTF2A1L, GTF3C6, GUCY1A1, HACD1, HAS2, HDAC7, HEBP1, HECW1, HGF, HIP1, HIVEP3, HOXA5, IGDCC4, IGF2BP2, IGSF3, IHH, IL17REL, IL1RAPL2, INO80D, ITGA8, ITGB6, ITGB8, ITIH5, ITPR3, JADE2, JAKMIP2, JCAD, JDP2, KANK1, KCNT1, KCTD7, KDM2A, KIF15, KIF26A, KIF5C, KLHL12, KLHL18, KMT2C, KPNB1, LAMC1, LARGE1, LARP1, LCOR, LEMD2, LGI2, LIMK1, LMO3, LMTK1, LOXHD1, LRATD1, LRIG3, LRP1B, LRP2, LRRC3B, LRRTM1, LYPD1, LYPLA2, LYSMD4, MAF, MAGI1, MAGI2, MAMDC2, MAP2K3, MAP3K14, MAP3K4, MAP7D1, MAPK10, MAPK1IP1L, MAST3, MB21D2, MED13, MED13L, MET, MFAP5, MGAT3, MGLL, MIEF1, MIEF2, MIER2, MINAR1, MKNK2, MLLT1, MPRIP, MSANTD1, MSI1, MTCL2, MTMR4, MXD1, MYCL, MYH10, MYO16, MYO9A, MYT1L, NATD1, NAV3, NCAM2, NCKAP5, NDNF, NEBL, NECAP2, NECTIN3, NEDD4L, NEMP1, NEXMIF, NFASC, NFATC1, NFATC2, NHSL1, NIN, NPR3, NPY2R, NR3C2, NRCAM, NSUN7, NT5C1A, NTMT2, NUFIP2, NUP153, NUP214, NYAP2, ORAI3, ORMDL3, OSBP2, OSBPL6, P4HA2, PAF1, PARD3, PATL1, PCDH1, PCDHGC3, PCGF2, PCYT1A, PDCD1LG2, PDE1C, PDE6C, PDE8B, PDGFRA, PDPR, PHF12, PHF13, PHF19, PHKA1, PIK3R2, PIP4K2B, PIP5K1C, PKD1, PLCE1, PLD5, PLD6, PLEKHA6, PLEKHD1, PLEKHJ1, PLXNA1, PLXNA2, PLXND1, PNOC, POM121C, POU1F1, PPARGC1A, PPP6R2, PRC1, PRDM1, PREX2, PRLR, PROX1, PRSS12, PRUNE2, PTGER3, PTH, PTN, PTPN9, PTPRB, PTPRG, PTPRO, PURG, RAB11FIP3, RAB11FIP5, RAB23, RAB5B, RAD54B, RAPGEF1, RASD2, RASSF2, RD3L, RELN, RERE, RETREG1, RFTN2, RGS12, RHBDF2, RIMKLB, RNF2, RNF44, RNPEPL1, ROBO1, ROBO2, ROR1, ROS1, RRAD, RREB1, RTKN2, RUNX3, RXFP1, RXRA, SACK1C, SALL1, SALL4, SAMD11, SASH1, SCAMP2, SCN2A, SCN3A, SCN8A, SCRG1, SDC2, SELENOI, SEMA7A, SERTAD2, SETD1A, SETD5, SF3A1, SH2B3, SH3GL1, SH3PXD2A, SHF, SHISA2, SIK3, SLC15A1, SLC19A2, SLC1A2, SLC20A2, SLC26A1, SLC27A6, SLC29A3, SLC35F4, SLC36A1, SLC45A3, SLC4A10, SLC4A8, SLC6A12, SLC6A13, SLC7A1, SLC7A2, SLIT2, SLIT3, SMARCD2, SMOC2, SORBS2, SORL1, SOX13, SPDL1, SPEN, SPTB, SRGAP2, SRPRA, SSH2, ST3GAL2, STEAP2, STK10, STK40, STOX2, STT3A, STXBP1, SYDE2, SYNE2, SYNRG, SYP, SYPL1, SYT1, TANC2, TARDBP, TASOR2, TENM1, TENM2, TENM3, TFAP4, TGFB1I1, TGFBI, TGFBR2, TGIF1, THBS2, TJAP1, TLL1, TMCO4, TMEM127, TMEM164, TMEM184B, TMEM47, TNC, TNFRSF19, TNFRSF21, TNK2, TNRC6C, TNS1, TP63, TRIM41, TRIO, TRPC4, TTLL4, TTYH2, UCKL1, ULK2, USP28, USP31, USP54, VANGL2, VEZF1, VSTM2A, WASF3, WDR59, WIPF1, WSCD2, XIRP1, XPO6, YLPM1, YTHDF2, YWHAG, ZBTB39, ZBTB40, ZBTB46, ZC3HC1, ZCCHC2, ZFHX3, ZFHX4, ZFP91, ZFPM2, ZHX3, ZMIZ1, ZNF318, ZNF385B, ZNF469, ZNF512B, ZNF592, ZNF628, ZNF710, ZNF804B

Column: 12864_2021_7903_MOESM8_ESM.xlsx-Additional_file_8-Unnamed_9
Genes (140): ABHD2, ACP1, ACTR3, ADGRA3, ADK, ADSS2, AGA, AGTPBP1, AKR1E2, ALS2CL, AP1AR, ARFGEF3, B3GNT2, BACH2, BCAT1, BEND3, BNIP3, BPNT2, BZW2, CA5B, CASP6, CCDC107, CCDC92, CCNI2, CCNY, CCR6, CD2AP, CDC42EP3, CLTA, CNN2, COG6, CORO1C, COX6A1, CPQ, CPTP, CTNNB1, CYSLTR2, DENND1B, DGKD, DHFR, DISC1, DOLPP1, DPP4, DSTN, DTNBP1, DUSP6, ETNK1, EXO1, EZR, FAM107B, FANCL, FAR1, FN1, FRY, GALNT12, GAS7, GINS1, GNAI1, GNG5, GOLIM4, GSTCD, H3C13, HMMR, HSPA14, HTR1F, IFT20, IGF2BP3, IL13RA1, IL9R, ITGA4, ITSN1, KCNK7, KLF13, KLHL4, KRAS, KRT6A, LPCAT3, LXN, MAD2L1, MAP3K1, MAPK11, MAPRE1, MARK1, MAST4, MGST1, MRPL51, MTMR2, MTR, NET1, NFAM1, NREP, NRK, NUDT14, PDE10A, PFKP, PI4K2B, PIGH, PIGK, PIK3R1, PKP4, PLEKHA5, PPIF, PPP4R1, PREX1, PSIP1, PTPRC, PTPRK, PXDC1, RBM45, RRM2, SCARB2, SEPTIN7, SF3B5, SLC10A7, SLC20A2, SLC25A5, SLC40A1, SMAP1, SMIM8, SRI, SUV39H2, TANK, TBC1D19, TBL1X, THG1L, TIPE1, TMEM128, TMEM135, TRAF5, TSTD1, UBE2E1, VCAM1, VCAN, WASHC4, WDFY2, XXYLT1, YWHAQ, ZNF521, ZNF800, ZNF831

Column: 12864_2021_7903_MOESM8_ESM.xlsx-Additional_file_8-Unnamed_12
Genes (54): AACS, ABCB9, ADGRA2, AFF4, ALDH6A1, AMER2, ANKS1A, ASXL2, ATP6V1C1, BAALC, BAZ2B, CACNB4, CEP350, CHD5, CLCN6, CPD, CSMD1, DHRS11, DNMT3B, ELL2, FOXO4, FRMD7, HDAC1, HIP1, IMPG2, INSIG1, LRIG1, LSM14B, MACF1, MAS1, MFSD6, MIGA2, PAPPA, PIP4K2B, PLEKHD1, PLXNA1, PURG, REEP2, RGMB, RLF, ROR1, SCLT1, SELENOI, SLC6A12, SPEN, TBCEL, TFCP2L1, TMCC3, TMEM132B, TNFSF4, TTC39A, ZC3H3, ZDHHC18, ZHX3

Column: 12864_2021_7903_MOESM8_ESM.xlsx-Additional_file_8-Unnamed_17
Genes (392): ABCA3, ABCB9, ABCG4, ABHD17C, ABHD3, ABL2, ABR, ACLY, ACTN2, ADAM33, ADAMTS18, ADAMTS20, ADAMTSL2, ADCY3, ADGRA2, ADGRB3, ADGRD1, AFF1, AKNA, AKT3, ALPK3, AMER1, AMH, AMOTL2, ANKRD50, ANKRD52, ANKS1A, AOX1, AP2B1, ARHGAP1, ARHGAP19, ARHGEF11, ARHGEF28, ARHGEF6, ARID1A, ARID3B, ARID5A, ARL15, ARVCF, ASXL2, ASXL3, ATF7, ATP2B4, ATP8B3, ATXN1, ATXN1L, B4GALT6, BACH2, BAIAP2, BAZ2B, BCL11B, BCL9, BCOR, BICD1, BLTP3A, BRD2, BTG2, C1QL1, CACNA1D, CAPN15, CAPN9, CASTOR1, CD2AP, CD99L2, CDC25A, CDH8, CDK6, CELF6, CFAP44, CHD5, CHD7, CHMP2A, CLIC2, CNNM2, CNNM4, CNTN5, CNTNAP1, COL12A1, COL3A1, COL4A1, CPEB2, CRABP2, CREB3L2, CREBBP, CRYM, CSMD2, CSMD3, DAAM1, DAGLA, DDX19B, DEAF1, DHRS13, DISP3, DLG5, DLGAP4, DMAP1, DNAL1, DOT1L, DPYSL2, DRC5, DSEL, DUSP5, EBF1, ECT2, ELAVL2, ELK4, EML5, EML6, EP300, EPHA10, EPHA2, EPHB3, EPS8, ETV5, EVC2, F13B, FARP1, FBN1, FBXL14, FBXO31, FBXO42, FGF10, FGF7, FGFR3, FIGNL2, FOXK1, FOXRED2, FRMD7, FRS3, FSTL3, FUT9, GABRA1, GATA3, GMEB1, GPRC6A, GRIA2, GRM3, GSE1, GTF2A1L, GTF3C6, HAS2, HDAC7, HECW1, HGF, HIP1, HIVEP3, HOXA5, IGDCC4, IGF2BP2, IGSF3, IHH, IL1RAPL2, INO80D, ITGA8, ITGB8, JADE2, JAKMIP2, JDP2, KANK1, KCNT1, KCTD7, KDM2A, KIF15, KIF26A, KIF5C, KLHL12, KLHL18, KMT2C, KPNB1, LAMC1, LARGE1, LARP1, LCOR, LEMD2, LGI2, LIMK1, LMTK1, LRATD1, LRIG3, LRP1B, LRP2, LYPD1, LYPLA2, LYSMD4, MAF, MAGI1, MAGI2, MAP3K14, MAP7D1, MAPK1IP1L, MAST3, MB21D2, MED13L, MGAT3, MIEF1, MIEF2, MIER2, MKNK2, MLLT1, MPRIP, MSI1, MTMR4, MXD1, MYCL, MYH10, MYO16, MYO9A, MYT1L, NATD1, NAV3, NCAM2, NCKAP5, NDNF, NEBL, NECAP2, NECTIN3, NEDD4L, NEMP1, NFASC, NFATC1, NFATC2, NIN, NT5C1A, NUFIP2, NUP153, NUP214, ORAI3, ORMDL3, OSBP2, OSBPL6, PATL1, PCDH1, PCGF2, PCYT1A, PDCD1LG2, PDGFRA, PDPR, PHF12, PHF13, PHF19, PHKA1, PIK3R2, PIP4K2B, PIP5K1C, PKD1, PLCE1, PLD6, PLEKHA6, PLEKHD1, PLEKHJ1, PLXNA1, PLXNA2, PLXND1, POM121C, POU1F1, PPARGC1A, PPP6R2, PRC1, PRDM1, PREX2, PROX1, PRUNE2, PTGER3, PTH, PTPN9, PTPRB, PTPRG, PURG, RAB11FIP3, RAB11FIP5, RAB23, RAB5B, RAPGEF1, RASD2, RASSF2, RELN, RGS12, RHBDF2, RIMKLB, RNF44, ROBO1, ROBO2, ROR1, ROS1, RRAD, RREB1, RTKN2, RUNX3, RXFP1, RXRA, SACK1C, SALL1, SAMD11, SASH1, SCAMP2, SCN2A, SCN8A, SCRG1, SELENOI, SEMA7A, SERTAD2, SETD1A, SETD5, SH2B3, SH3GL1, SH3PXD2A, SHF, SHISA2, SIK3, SLC15A1, SLC19A2, SLC26A1, SLC29A3, SLC36A1, SLC45A3, SLC4A8, SLC6A12, SLC6A13, SLC7A1, SLC7A2, SLIT2, SLIT3, SMARCD2, SORBS2, SORL1, SOX13, SPEN, SPTB, SRGAP2, SRPRA, SSH2, ST3GAL2, STK10, STK40, STOX2, STT3A, STXBP1, SYDE2, SYNRG, SYT1, TARDBP, TASOR2, TENM1, TENM2, TENM3, TFAP4, TGFB1I1, TGFBI, TGFBR2, TGIF1, THBS2, TJAP1, TMEM127, TMEM164, TMEM184B, TMEM47, TNFRSF21, TNK2, TNRC6C, TNS1, TP63, TRPC4, TTLL4, UCKL1, USP28, USP31, USP54, VEZF1, WDR59, WIPF1, XIRP1, XPO6, YLPM1, YTHDF2, YWHAG, ZBTB39, ZBTB40, ZBTB46, ZC3HC1, ZCCHC2, ZFHX3, ZFHX4, ZFP91, ZHX3, ZMIZ1, ZNF385B, ZNF469, ZNF512B, ZNF592, ZNF628, ZNF710, ZNF804B

Column: 12864_2021_7903_MOESM8_ESM.xlsx-Additional_file_8-Unnamed_22
Genes (210): ABHD13, ACTR3, ANAPC10, AP3S1, ATG5, ATP11A, BLMH, BLOC1S6, BNIP2, BNIP3L, BOD1, BTBD1, BTBD9, CAB39, CACUL1, CALM2, CCNJ, CD200R1, CDC42EP3, CDC45, CEP20, CEP44, CETN3, CFLAR, CHIC1, CHMP2B, CIRSR, CLEC16A, CMC2, CNDP2, COA5, COMMD5, COMMD6, CSTF3, CTDP1, CTSV, CUL1, CUL2, CUL3, DCAF17, DCUN1D2, DCUN1D4, DENND6A, DERL2, DNAAF10, DNAJA4, DPY30, DYNLRB1, E2F6, EIF1AX, EIF5, EIPR1, EMB, EXOC5, EYA3, FADD, FAM174A, FAM177A1, FAS, FBXL3, FER, FRA10AC1, FXR1, GABARAPL1, GABARAPL2, GATAD1, GID8, GLRX5, GNG5, GNPDA2, GNS, GOLGA7, GPCPD1, GPN3, GXYLT1, H3-3B, HMGN1, HTR1F, ID1, IFT20, IGF2R, IL1RAP, IMPA1, INPP5A, IRF1, IRF2, JAK2, KCNK5, KIF14, LIPA, LPIN2, MAGT1, MANEA, MCTS1, MDFIC, MGST1, MINDY3, MOB4, MORC4, MOSPD1, MOSPD2, MPLKIP, MRPL53, MTM1, MTMR6, NFE2L2, NRBF2, NUTF2, PAFAH1B1, PAIP2B, PARP9, PCMT1, PCMTD1, PDCD10, PDCD6, PDIA5, PEDS1, PHF5A, PIGB, PIP4P2, PIP5K1B, PLAU, PLCXD1, PLPP1, PPP2CB, PSMA3, PTBP2, PTEN, PTPN2, RAB1B, RAB8B, RALB, RAP1B, RBM24, RCAN3, RETREG3, RFXAP, RHAG, RHOF, RNF141, RP9, RPRD1B, RPS12, RPS19BP1, RPS6, RPS6KA6, SAMD8, SAR1B, SERINC5, SERPINB2, SERPINB6, SERPINE2, SFT2D1, SH2D1B, SH3GLB1, SKP1, SLC10A7, SLC18A2, SLC25A3, SLC35F5, SLC40A1, SMCO4, SMPDL3A, SNAPC1, SNF8, SP3, SPNS3, SPRYD7, SS18, SSR1, STK26, STRBP, STX12, STX8, STXBP3, SUB1, SUN1, TBC1D15, TBC1D23, TCF12, TFDP1, TGDS, TGFBR1, TM9SF3, TMEM185A, TMEM50B, TMSB4X, TRIAP1, U2AF1, UBA3, UBE2B, UBE2D1, UBE2D2, UBE2D3, UBE2I, UBE2K, UBE2N, UBE2V2, UBQLN1, USP33, USP47, UXS1, VMA21, WBP2, WDR26, WDR33, YME1L1, ZBTB26, ZFYVE21, ZNF518B

Column: 12864_2021_7903_MOESM8_ESM.xlsx-Additional_file_8-Unnamed_28
Genes (50): AACS, ABCB9, ADGRA2, AFF4, ALDH6A1, AMER2, ASXL2, ATP6V1C1, BAALC, BAZ2B, CACNB4, CEP350, CHD5, CLCN6, CPD, CSMD1, DHRS11, DNMT3B, ELL2, FOXO4, FRMD7, HDAC1, IMPG2, INSIG1, LRIG1, LSM14B, MACF1, MAS1, MFSD6, MIGA2, PAPPA, PIP4K2B, PLEKHD1, PLXNA1, PURG, REEP2, RGMB, RLF, ROR1, SELENOI, SLC6A12, SPEN, TBCEL, TFCP2L1, TMCC3, TMEM132B, TNFSF4, TTC39A, ZC3H3, ZHX3

Column: 12864_2021_7903_MOESM8_ESM.xlsx-Additional_file_8-Unnamed_33
Genes (135): ABHD2, ACP1, ACTR3, ADGRA3, ADK, ADSS2, AGA, AGTPBP1, AKR1E2, ALS2CL, AP1AR, ARFGEF3, B3GNT2, BACH2, BCAT1, BEND3, BNIP3, BPNT2, BZW2, CA5B, CASP6, CCDC107, CCDC92, CCNI2, CCNY, CCR6, CD2AP, CDC42EP3, CLTA, CNN2, COG6, CORO1C, COX6A1, CPQ, CPTP, CTNNB1, CYSLTR2, DENND1B, DGKD, DHFR, DISC1, DOLPP1, DSTN, DTNBP1, DUSP6, ETNK1, EXO1, EZR, FAM107B, FANCL, FAR1, FN1, FRY, GALNT12, GAS7, GINS1, GNAI1, GNG5, GOLIM4, GSTCD, H3C13, HSPA14, HTR1F, IFT20, IGF2BP3, IL13RA1, IL9R, ITGA4, ITSN1, KCNK7, KLF13, KLHL4, KRAS, KRT6A, LPCAT3, LXN, MAD2L1, MAP3K1, MAPK11, MAPRE1, MARK1, MAST4, MGST1, MRPL51, MTMR2, MTR, NET1, NFAM1, NREP, NRK, NUDT14, PDE10A, PFKP, PI4K2B, PIGK, PIK3R1, PKP4, PLEKHA5, PPIF, PPP4R1, PREX1, PSIP1, PTPRC, PXDC1, RBM45, RRM2, SCARB2, SEPTIN7, SF3B5, SLC10A7, SLC20A2, SLC25A5, SLC40A1, SMAP1, SMIM8, SRI, TANK, TBC1D19, TBL1X, THG1L, TIPE1, TMEM128, TMEM135, TRAF5, TSTD1, UBE2E1, VCAM1, VCAN, WASHC4, WDFY2, XXYLT1, YWHAQ, ZNF521, ZNF800, ZNF831

Column: 12864_2021_7903_MOESM2_ESM.xlsx-Additional_file_2-Unnamed_1
Caption: a total of 188 genes present in at least three different tissues among the **2**  Additional file 2: Table S2. DGE (under and over-expressed) and DTU genes present in at least 3 tissues in male Ginkkoridak
Genes (107): ABL2, ACSL1, ACTC1, ACTN2, AGBL1, AMPD2, APOB, AQP9, ARHGAP26, ARHGAP39, ATP5F1C, ATP5MK, BCHE, BICD1, BRD8, C3, CA2, CADM3, CAPSL, CAST, CEL, CELA1, CNTNAP1, COX20, CPNE4, CRISPLD2, DLGAP4, DOT1L, DSG2, EBF1, EHBP1, EIF3I, EML6, EXOSC8, FAT3, FBN3, FHL1, FHL2, FMNL2, GAPDH, GPC5, GSN, GSTA3, GYG2, HIVEP3, HMCN1, ITGB8, ITPK1, JAK3, JUN, KCNB1, KCNN3, KIF11, LGMN, LYPD6B, MBNL3, MTMR7, MYO1D, MYO7A, MYOM2, NDUFB7, NEXN, NIN, NR4A2, PCNX2, PDE4B, PLA2G1B, PLCG1, PLTP, POPDC2, PPIL2, PTCH2, PTPN21, PXK, RASL11B, RNF207, RPL12, RPL21, RPL32, RPL35, RPLP2, RPS8, SALL1, SCN8A, SERBP1, SIPA1, SLC39A12, SLC4A8, SSX2IP, TANGO2, TCF7, TEF, TENM2, THBS2, TNC, TNNT1, TOX2, TPM3, TRPA1, TRPM1, TUBA1B, TUBB, TUSC3, UCHL1, VPS8, WDR90, WNK1

Column: 12864_2021_7903_MOESM1_ESM.xlsx-Additional_file_1-Unnamed_6
Caption: varies substantially among tissues. Most tissues did not show extensive DGE or DTU (Fig. **1**)  Additional file 1: Table S1. Top 5 DGE (under and over-expressed) and DTU genes across the 23 Ginkkoridak tissues
Genes (88): AAGAB, ABHD17B, ACTR10, AP1S3, APH1A, APLP2, ARHGAP15, ATP11C, ATP2A3, B4GALT4, BCO2, BIN3, BRD8, BTBD10, BZW2, CAB39L, CACNB1, CAPSL, CCDC126, CCDC85A, CDK19, CHST10, CORO1C, CYB561A3, DDX59, DLGAP4, EEF1A2, EIF3I, EIF4G3, EML6, EP400, ERCC6L2, EVI5L, EXOSC8, EZH1, GDPD5, GGACT, GNG4, GYG2, HNRNPA2B1, ITPK1, KIAA1217, LGALS2, LRRC49, MAP3K5, MBNL3, MCRIP1, MEX3D, MITF, NAA35, NLK, NPRL3, PLCB1, PXK, RAB1B, REV1, RNF216, RPAP3, RPL12, RPL21, RPL35, RPLP2, RPS8, SASH1, SMARCA2, SNRPA1, ST7, STX17, SUCO, TACC3, TAF1B, TMCC2, TMEM131L, TMEM171, TRAPPC9, TSHZ2, TTC7B, TXLNA, TXNIP, TXNL4A, USP33, UTP25, UVRAG, VPS8, YES1, YWHAZ, ZBTB49, ZNF335
